Paper: PMC13664579
Source: Rummagene, which extracts columns of genes from supplementary tables. Genes are given as human symbols even where the study used another organism, and not in the table's order.

Column: v1.xml-Table_1-Source_Protein
Genes (8): PTPRU, XKR5, SLITRK2, ST3GAL6, PRAME, CBX2, ATP1A3, KIT
